Paper: PMC3073693
Source: Rummagene, which extracts columns of genes from supplementary tables. Genes are given as human symbols even where the study used another organism, and not in the table's order.

Column: v1.xml-Table_1-Type
Genes (10): THAP1, TOR1A, TAF1, TH, SGCE, PRRT2, PNKD, PRKRA, ATP1A3, SLC2A1

Column: v1.xml-Table_1-Gene
Genes (7): TH, SGCE, SLC2A1, PRKRA, GCH1, ATP1A3, THAP1
